Paper: PMC7646563 (part 1 of 2)
Gene lists read by software from the paper's tables and supplementary files (Rummagene). Names were converted to human gene symbols, whatever the organism studied; row order is not kept.

Column: TEMI_A_1826361_SM3386.xlsx-ID_529-gene
Caption: Supplemental Material  Click here for additional data file
Genes (79): ACTB, ACTG1, APMAP, ARL6IP5, ARPC3, ATP6V0E1, B2M, BAX, CCL5, CCNL1, CD160, CD2, CD3D, CD63, CDC42, CLIC1, CMC1, COMMD6, COX5A, CST7, CTSW, DDX3X, DDX3Y, DIP2A, DOK2, FOS, FOSB, FTL, GNG5, GNLY, GZMA, H3-3A, HCST, HLA-DPA1, HLA-DPB1, HOPX, IFI6, IFITM2, IKZF2, IRF1, ISCU, ISG20, ITGB1, JCHAIN, KLRD1, KLRG1, LAPTM5, LYAR, LYST, MT2A, MYADM, MYL12A, NDNF, NFKBIA, NKG7, OST4, PATL2, PFN1, PLAC8, PPP1R15A, PRDX5, RAC2, RHOC, RORA, S100A1, S100A10, SERF2, SH2D1A, SMOC1, SPCS1, STK17B, SYNE1, TIGIT, TMSB4X, TNFAIP3, TRAPPC1, TYROBP, VAMP8, YME1L1

Column: TEMI_A_1826361_SM3386.xlsx-ID_717-gene
Caption: Supplemental Material  Click here for additional data file
Genes (121): ABCF1, ABHD17A, ANKRD11, ARL4A, ARPC2, ATF4, ATP2B1, BHLHE40, BIRC3, BOD1L1, BRD2, BTG2, CAST, CCNH, CD44, CD63, CD8B, CEMIP2, CHD1, CR2, CTSW, CXCR4, DNAJB6, DSTN, EFHD2, EIF3A, EIF5, FAM133B, FGFBP2, FOS, FOSB, FYB1, GADD45B, GGNBP2, GNG2, GNLY, GNPTAB, GPBP1, GZMB, GZMH, HERPUD1, HLA-DRA, HNRNPUL1, ID2, IDS, IFIT2, IFIT3, IQGAP2, IRF1, ISG15, ITGB1, KDM2A, KLF3, KLRB1, LGALS1, LMNA, LRRFIP1, MAP3K2, MIDN, MT-CYB, MT-ND2, MXD4, MYADM, NASP, NFKBIA, NINJ1, NR4A2, NUFIP2, OASL, PMAIP1, POLR2A, PPP4R3A, PRDM2, PRF1, PRPF38B, PSME4, PTGER4, PTPN7, PTPRE, RAB2A, RAB8B, REL, RGCC, RGS1, RGS2, RNF125, RORA, RUNX3, S100A4, SAFB2, SDF2L1, SELENOT, SGMS1, SLC2A3, SLC38A1, SLC38A2, SPON2, SRSF2, STAT3, STK17B, SYF2, TACC1, TES, TGFB1, TLE4, TMEM150A, TNFAIP3, TRAPPC11, TUBA4A, VPS37B, WHAMM, XBP1, ZBTB1, ZBTB7A, ZC3HAV1, ZEB2, ZFP36, ZFP36L1, ZNF207, ZNF292, ZNF331

Column: TEMI_A_1826361_SM3404.xlsx-CD4_T-Unnamed_0
Caption: Supplemental Material  Click here for additional data file
Genes (1321): AAK1, ABCF1, ABHD14B, ABRACL, ACIN1, ACTB, ACTG1, ACVR2B, ADAM17, ADAR, ADD3, ADGRE5, ADNP2, ADPGK, AFF4, AGO3, AHCTF1, AHNAK, AHR, AKAP13, AKAP8, AKAP9, AKNA, ALDOA, AMD1, ANAPC16, ANK3, ANKRD11, ANKRD12, ANKRD36, ANKRD36C, ANKRD44, ANKRD49, ANXA2R, ANXA6, AP1G1, AP2B1, AP3B1, AP3M2, APLP2, APOL6, APRT, AQP3, ARAP2, ARB2A, ARF5, ARFGEF1, ARGLU1, ARHGAP45, ARHGDIB, ARID1A, ARID1B, ARID2, ARID4A, ARID4B, ARID5B, ARIH1, ARIH2, ARL4A, ARL4C, ARLN, ARPC1B, ARPC2, ARPC3, ARPC5, ARPC5L, ASCC3, ASH1L, ASXL1, ATAD2, ATAD2B, ATF4, ATF7IP, ATG12, ATG13, ATG14, ATG2A, ATM, ATOSA, ATP11B, ATP1B3, ATP2B1, ATP5F1A, ATP5F1E, ATP5MC2, ATP5ME, ATP5MF, ATP5MG, ATP5MJ, ATP5MK, ATP5PD, ATP5PF, ATP5PO, ATP6V1F, ATP8A1, ATRX, ATXN1, ATXN2L, ATXN7, ATXN7L3B, B3GNT2, BACH1, BANF1, BAZ1A, BAZ1B, BAZ2A, BBLN, BBX, BCL11B, BCL2, BCL9L, BCLAF1, BDH1, BDP1, BHLHE40, BICDL1, BIN2, BIRC3, BIRC6, BLOC1S6, BLTP1, BOD1L1, BPTF, BRD10, BRD2, BRD4, BRD7, BRD9, BRK1, BRWD1, BSDC1, BTAF1, BTF3, BTG3, C11orf58, C19orf53, C1GALT1, C1orf162, C5orf24, C9orf78, CALM2, CALR, CAND1, CAPZB, CASP8, CAST, CCAR1, CCDC12, CCDC186, CCDC59, CCDC88C, CCND3, CCNG1, CCNK, CCNL1, CCNT1, CCNT2, CCSER2, CCT8, CD27, CD2AP, CD3D, CD3E, CD40LG, CD44, CD52, CD55, CD69, CD7, CD74, CD79B, CD81, CD83, CD84, CDC40, CDC5L, CDK11A, CDK11B, CDK12, CDK13, CDK17, CDK5RAP2, CDS2, CDV3, CEBPZ, CELF1, CELF2, CEMIP2, CENPC, CEP135, CEP290, CEP350, CEP78, CEP85L, CEP95, CFAP20, CFAP97, CFL1, CFLAR, CHD1, CHD2, CHD3, CHD4, CHD6, CHD7, CHD8, CHD9, CHMP1B, CHORDC1, CIRSR, CITED2, CKLF, CLEC2B, CLINT1, CLIP1, CLK1, CMPK1, CNBP, CNN2, CNOT1, CNOT2, CNOT4, CNOT6L, CNTRL, COMMD2, COMMD6, COPA, COPS2, COPS9, CORO1A, CORO7, COX4I1, COX6B1, COX6C, COX7A2L, COX7C, CPEB4, CREBBP, CREBRF, CRIP1, CRIP2, CSGALNACT2, CSNK1A1, CSNK1G3, CST3, CTDSPL2, CTNNB1, CTSS, CUL3, CUL5, CUTA, CWC25, CWF19L2, CYCS, CYFIP2, CYLD, CYTH1, DAD1, DBF4, DCP1A, DCP2, DDB1, DDHD1, DDIT3, DDX17, DDX18, DDX21, DDX24, DDX27, DDX39B, DDX3X, DDX3Y, DDX5, DDX52, DDX6, DDX60, DENND4A, DHX15, DHX29, DHX36, DHX38, DHX40, DHX8, DHX9, DIAPH1, DICER1, DIP2A, DIS3, DLG1, DMTF1, DNAJA1, DNAJB11, DNAJB14, DNAJB6, DNAJC10, DNAJC2, DNAJC21, DNAJC7, DNM1L, DNTTIP2, DOCK10, DOCK2, DOCK8, DONSON, DSTYK, DUSP1, DYNC1H1, DYNC1LI2, DYNLL2, DYRK1A, EDF1, EDRF1, EEF1A1, EEF1B2, EEF1D, EEF2, EFHD2, EHD4, EIF1, EIF1B, EIF2AK2, EIF2S3, EIF3A, EIF3B, EIF3D, EIF3E, EIF3F, EIF3G, EIF3H, EIF3J, EIF3K, EIF3L, EIF4A1, EIF4G1, EIF4G2, EIF5, EIF5A, EIF5B, ELF1, ELF2, ELP2, EMB, EML4, ENO1, ENTPD4, EP300, EPB41, EPC1, EPC2, EPS15, EPSTI1, ERAP2, ERBIN, ERGIC3, ERICH1, ERO1B, ESCO1, ESD, ESF1, ETF1, EVI2B, EVL, EWSR1, EZH2, EZR, F8A1, FAAP20, FAM107B, FAM120A, FAM133B, FAM13B, FAM53C, FAM91A1, FAU, FBL, FBXO11, FBXO21, FBXO3, FBXO33, FBXW7, FCMR, FGFBP2, FIS1, FKBP1A, FKBP8, FLNA, FMC1-LUC7L2, FMNL1, FNBP1, FNBP4, FOSB, FOXP1, FRYL, FTH1, FTL, FUBP1, FUS, FXR1, FXYD5, FYB1, FYN, G3BP2, GABPB1, GABRE, GADD45A, GAPDH, GARRE1, GATAD2A, GBP4, GBP5, GCC2, GDI2, GGA2, GGNBP2, GHITM, GIGYF2, GIMAP1, GIMAP4, GIMAP7, GLRX, GLS, GMFG, GNAS, GNB1, GNG2, GNL1, GNLY, GNPTAB, GOLGA4, GOLGA8A, GOLGA8B, GOLGB1, GON4L, GOSR1, GPATCH2L, GPATCH8, GPBP1, GPCPD1, GPR155, GPR183, GPRIN3, GPSM3, GPX1, GPX4, GRB2, GRIPAP1, GSPT1, GTF2I, GTPBP4, GYPC, GZMB, GZMH, GZMK, H1-10, H1-2, H1-4, H3-3B, HAUS3, HBP1, HBS1L, HECA, HECTD1, HELZ, HERC1, HERC2, HERC5, HERPUD1, HEXIM1, HIF1A, HINT1, HIPK1, HIVEP1, HLA-DMA, HLA-DMB, HLA-DPA1, HLA-DPB1, HLA-DQA1, HLA-DQB1, HLA-DRA, HLA-DRB1, HLA-DRB5, HLA-E, HMGB1, HMGB2, HMGCS1, HMGXB4, HNRNPA1, HNRNPA2B1, HNRNPA3, HNRNPC, HNRNPD, HNRNPF, HNRNPH1, HNRNPH3, HNRNPL, HNRNPM, HNRNPU, HOOK3, HP1BP3, HPCAL1, HPS4, HSD17B11, HSH2D, HSP90AA1, HSP90AB1, HSP90B1, HSPA5, HSPA8, HSPA9, HSPB1, HSPH1, HUWE1, ICE1, IDI1, IDS, IER3IP1, IER5, IFI16, IFI27, IFI44, IFI44L, IFI6, IFIT2, IFIT3, IFITM1, IFRD1, IGLL5, IK, IKZF5, IL16, IL32, IL4R, IL6ST, IL7R, ILF3, ING3, INO80, INO80D, IQGAP1, IQGAP2, IQSEC1, IRAG2, IREB2, IRF1, IRF2BP2, IRF9, ISG15, IST1, ITGA4, ITGAL, ITGB1, ITGB2, ITM2B, ITSN2, IVNS1ABP, JAK1, JAML, JARID2, JCHAIN, JMJD1C, JMY, JOSD1, JUN, JUNB, JUND, KANSL1, KANSL2, KAT6A, KAT6B, KDM2A, KDM5A, KDM5D, KDM6B, KIDINS220, KIF20B, KIF5B, KLF2, KLF6, KLF9, KLHL24, KLRB1, KMT2A, KMT2C, KMT2E, KPNA6, KRAS, KRR1, KRTCAP2, KTN1, L3MBTL3, LAP3, LAPTM5, LARP7, LAT, LBH, LCK, LCOR, LDHB, LDLR, LDLRAP1, LEF1, LENG8, LIMD2, LMBR1L, LMNA, LNPEP, LPIN1, LPIN2, LPP, LRRC58, LRRFIP1, LSM5, LSM8, LSP1, LTB, LTN1, LTV1, LUC7L2, LUC7L3, LY6E, LYST, LYZ, MACF1, MAN1A2, MAN2A1, MAP2K7, MAP3K1, MAP3K2, MAP4, MAP4K4, MARF1, MARK3, MATR3, MBD4, MBNL1, MBP, MBTPS1, MCL1, MCRIP1, MDM2, MDM4, MECP2, MED13, MED13L, MED17, MED23, MEF2A, MEF2D, METAP2, MFNG, MIA3, MIDN, MIER1, MIF, MIS18BP1, MKLN1, MLLT3, MLLT6, MOB1A, MORC3, MORF4L1, MORF4L2, MPHOSPH10, MPHOSPH8, MRPL57, MRPS21, MS4A1, MSI2, MT-ATP6, MT-ATP8, MT-CO1, MT-CO2, MT-CO3, MT-CYB, MT-ND1, MT-ND2, MT-ND3, MT-ND4, MT-ND4L, MT-ND6, MT2A, MTDH, MTERF4, MTPN, MTR, MTREX, MX1, MX2, MYADM, MYCBP2, MYDGF, MYL12A, MYL12B, MYL6, MYO1G, MYO9B, MYSM1, MZT2A, MZT2B, N4BP1, N4BP2, N4BP2L2, NAA15, NAA38, NACA, NACA2, NAMPT, NAP1L4, NASP, NBDY, NBEAL1, NBPF10, NCOA1, NCOA3, NCOR1, NCOR2, NCR3, NDUFA11, NDUFA12, NDUFAF3, NDUFB1, NDUFB11, NDUFB8, NECAP1, NEDD8, NEMF, NEU1, NFAT5, NFATC2IP, NFKB1, NFKB2, NFKBIA, NFKBIB, NFKBIZ, NHSL2, NIN, NIPBL, NKAP, NKG7, NKTR, NLRC5, NLRP1, NMT1, NOL8, NOM1, NOP53, NOP58, NOSIP, NPIPB5, NPM1, NR1D2, NR3C1, NR4A2, NRDC, NSD1, NSD3, NSMCE3, NSRP1, NUB1, NUCKS1, NUCLEOLIN, NUDT3, NUFIP2, NUP214, NUP58, NUP88, OAZ1, ODC1, ODF2L, OFD1, OGA, OGT, OPTN, ORAI2, OST4, OSTC, OTUD4, OTULIN, PAFAH1B1, PAG1, PAK2, PARP14, PARP15, PARP9, PATL2, PAXBP1, PCF11, PCM1, PCNX1, PCSK7, PDCD4, PDE12, PDE3B, PDE4B, PDE4D, PDS5A, PDS5B, PDXDC1, PELI1, PER1, PFDN5, PFN1, PHC3, PHF14, PHF20L1, PHF3, PHIP, PHKB, PIK3CA, PIK3R1, PIM2, PIM3, PJA2, PKM, PKN2, PLAAT4, PLEKHA2, PLEKHB2, PLK3, PLP2, PMAIP1, PNISR, PNN, PNPLA8, PNRC1, PNRC2, POLR1F, POLR2A, POLR2B, POLR2L, POM121, POU2F1, POU2F2, PPDPF, PPHLN1, PPIG, PPIL4, PPM1K, PPP1CA, PPP1R10, PPP1R12A, PPP1R15A, PPP1R15B, PPP1R18, PPP2R5C, PPP2R5E, PPP3CA, PPP4R3A, PPP4R3B, PPTC7, PRDM1, PRDM2, PRDM6, PRDX2, PREX1, PRF1, PRKAA1, PRKAR2A, PRKCB, PRKCH, PRKD3, PRKDC, PRMT1, PRMT2, PRMT9, PRP4K, PRPF38B, PRPF40A, PRPF8, PRR13, PRRC2B, PRRC2C, PSMA2, PSMB10, PSMC6, PSMD7, PSME1, PSME4, PTBP3, PTCD3, PTGER4, PTP4A2, PTPN1, PTPN2, PTPN22, PTPN7, PTPRA, PTPRC, PTPRCAP, PTPRE, PUM1, PUM3, PYHIN1, PYURF, QKI, R3HDM2, RAB11FIP1, RAB11FIP2, RAB21, RAB29, RAB3GAP2, RAB5IF, RAB7A, RABEP1, RABGAP1L, RAC2, RACK1, RAD21, RALGAPA1, RALGDS, RANBP2, RAP1B, RAPGEF1, RAPGEF6, RASA2, RASGEF1B, RASGRP1, RASGRP3, RB1CC1, RBBP6, RBM14, RBM25, RBM26, RBM27, RBM33, RBM34, RBM38, RBM39, RBM4, RBM5, RBM6, RBMX, RBPJ, RC3H1, REL, RERE, REV3L, RFC1, RGCC, RGPD5, RGS1, RGS10, RGS2, RHOH, RIC3, RICTOR, RIF1, RIOK3, RLF, RNASET2, RNF125, RNF145, RNF149, RNF168, RNF19A, RNF213, RNF216, RNMT, RNPC3, RNPS1, ROCK1, RORA, RPA2, RPGR, RPS6KB1, RRBP1, RSBN1, RSF1, RSRC1, RSRC2, RSRP1, RTF1, RUNX3, S100A10, S100A11, S100A4, S100A8, S100A9, S1PR4, SAFB2, SAMD4B, SAMD8, SAMD9, SAMD9L, SAR1A, SARAF, SAT1, SBDS, SCAF11, SCAF4, SCAPER, SCFD1, SDCBP, SDHC, SEC22C, SEC31A, SECISBP2, SECISBP2L, SELENOH, SELENOK, SELL, SENP5, SENP6, SERBP1, SERF2, SERINC1, SERINC3, SERPINB9, SESN3, SET, SETD2, SETD5, SETX, SF1, SF3B1, SF3B6, SFI1, SFPQ, SFSWAP, SFT2D2, SFXN1, SGK1, SH3BGRL3, SH3GLB1, SHOC2, SHPRH, SIK1, SIN3A, SLC20A1, SLC25A36, SLC25A5, SLC25A6, SLC38A1, SLC38A2, SLC39A10, SLC4A7, SLC71A1, SLFN12L, SLK, SLMAP, SLTM, SMARCA5, SMARCC1, SMC1A, SMC3, SMC4, SMC5, SMCHD1, SMDT1, SMG1, SMG6, SNRNP200, SNRPA1, SNRPD2, SNRPN, SNU13, SNW1, SNX29, SNX3, SON, SP100, SP110, SP140, SP140L, SPAG9, SPATA13, SPCS3, SPEN, SPG11, SPTAN1, SPTBN1, SPTY2D1, SQLE, SREK1, SRGN, SRP9, SRPRA, SRRM1, SRRM2, SRSF10, SRSF11, SRSF5, SRSF7, SRSF8, SSB, SSH2, SSR2, STAG1, STAG2, STAT1, STAT3, STAT4, STIM2, STK10, STK17A, STK17B, STK4, STX16, SUB1, SUCO, SUMO2, SUPT5H, SUSD3, SUZ12, SYAP1, SYF2, SYNCRIP, SYNE1, SYNE2, SYTL3, TAB2, TACC1, TAF1D, TAGLN2, TANK, TAOK1, TAOK3, TAPBP, TARDBP, TARS3, TASOR2, TAX1BP1, TBC1D15, TBL1XR1, TCERG1, TCF25, TCOF1, TCP11L2, TENT4B, TENT5C, TES, TFDP2, TFRC, TGOLN2, THOC1, THOC2, THRAP3, THUMPD1, TIMM44, TIPARP, TIPIN, TLE4, TLE5, TLK2, TLN1, TM9SF3, TMA7, TMBIM4, TMEM107, TMEM131L, TMEM230, TMEM258, TMEM87A, TMF1, TMSB10, TMSB4X, TNFAIP3, TNKS2, TNRC6A, TNRC6B, TNRC6C, TOMM7, TOP1, TOPORS, TOR1AIP1, TOX4, TPI1, TPM3, TPP2, TPR, TPT1, TRA2A, TRA2B, TRAF3IP3, TRAPPC1, TRAPPC10, TRAT1, TRIM22, TRIM33, TRIM38, TRIM44, TRIP12, TRMT112, TRPS1, TSHZ2, TSPO, TSPYL2, TSTD1, TTC14, TTC3, TTF1, TTN, TUBA1A, TUBB, TUG1, TUT4, TUT7, TYMP, U2AF1, U2SURP, UBA52, UBA6, UBALD2, UBE2G2, UBE2H, UBE2K, UBE3A, UBL5, UBN1, UBQLN1, UBR1, UBR2, UBR4, UBR5, UBXN4, UBXN7, UCP2, UGCG, UHMK1, UHRF2, UPF2, UQCR10, UQCR11, UQCRB, UQCRH, USF3, USP15, USP16, USP3, USP34, USP36, USP47, USP7, USP9X, UTRN, UTY, UVRAG, UXT, VAMP8, VIRMA, VMP1, VPS13A, VPS13C, VPS37B, VPS4B, VSIR, WAC, WAPL, WBP11, WDR26, WDR43, WDR48, WDR70, WDR74, WDR82, WHAMM, WIPF2, WNK1, WSB1, WTAP, XAF1, XIAP, XPC, XRN1, XRN2, YBX3, YLPM1, YME1L1, YPEL5, YTHDC1, YTHDC2, YWHAE, YWHAZ, YY1, ZBTB1, ZBTB10, ZBTB11, ZBTB20, ZBTB43, ZBTB7A, ZC3H11A, ZC3H12D, ZC3H13, ZC3H15, ZC3H18, ZC3H7A, ZC3HAV1, ZCCHC2, ZCCHC8, ZEB1, ZEB2, ZFAND5, ZFC3H1, ZFP36L1, ZFP36L2, ZFP91, ZFR, ZMYM2, ZMYND8, ZNF106, ZNF148, ZNF207, ZNF267, ZNF281, ZNF292, ZNF326, ZNF331, ZNF37A, ZNF394, ZNF430, ZNF451, ZNF638, ZNF644, ZNF655, ZNF791, ZNF800, ZNF90, ZNFX1, ZNHIT6, ZRANB2, ZZEF1

Column: TEMI_A_1826361_SM3404.xlsx-CD8_T-Unnamed_0
Caption: Supplemental Material  Click here for additional data file
Genes (1267): A1BG, AAK1, ABCF1, ABHD17A, ABI1, ABRACL, ACAP2, ACIN1, ACTB, ACTG1, ACTN1, ACTN4, ACTR2, ACVR2B, ADAM17, ADAR, ADCY7, ADD1, ADD3, ADGRE5, ADGRG1, AFF4, AGO3, AGTPBP1, AHNAK, AIF1, AKAP13, AKAP9, AKNA, ALDOA, AMD1, ANAPC16, ANKIB1, ANKRD11, ANKRD12, ANKRD17, ANKRD28, ANKRD36, ANKRD36C, ANKRD49, ANP32A, ANXA1, AOAH, AP1G1, AP2B1, AP3B1, APBB1IP, APOL6, APRT, ARAP2, ARB2A, ARF5, ARFGEF1, ARGLU1, ARHGAP25, ARHGAP30, ARHGDIB, ARHGEF3, ARID1A, ARID4A, ARID4B, ARID5B, ARIH2, ARL4C, ARLN, ARPC2, ARPC5L, ARPP19, ASCC3, ASH1L, ATAD2, ATAD2B, ATF4, ATF7IP, ATG12, ATG14, ATG2A, ATM, ATOSA, ATP11B, ATP2B1, ATP2B4, ATP5MC2, ATP5MG, ATP5PO, ATP6V0E2, ATP6V1G1, ATRX, ATXN1, ATXN2L, ATXN7, ATXN7L3B, BANF1, BATF, BAZ1A, BAZ1B, BAZ2B, BBX, BCL11B, BCL9L, BCLAF1, BDH1, BDP1, BHLHE40, BIRC3, BIRC6, BLOC1S1, BLTP1, BOD1L1, BPTF, BRD1, BRD10, BRD2, BRD4, BRD7, BRD9, BRK1, BRWD1, BSDC1, BST2, BTAF1, BTF3, BTG3, BTN3A1, BUD31, C11orf58, C19orf53, C1QBP, C1orf162, C1orf21, C6orf62, C9orf78, CALM1, CAPN2, CAPNS1, CAPZA1, CARD16, CASC3, CASP8, CAST, CBX4, CCAR1, CCDC186, CCDC88B, CCDC88C, CCL3, CCL4, CCL5, CCND2, CCND3, CCNG1, CCNK, CCNL1, CCNT1, CCNT2, CCPG1, CCR7, CCSER2, CCT8, CD164, CD2, CD27, CD37, CD3E, CD3G, CD7, CD81, CD84, CD8B, CDC40, CDC42SE1, CDC5L, CDK11A, CDK12, CDK13, CDK17, CDK5RAP2, CDV3, CEBPZ, CEBPZOS, CELF1, CELF2, CEMIP2, CENPC, CEP290, CEP350, CEP78, CEP85L, CFAP97, CFDP1, CFLAR, CHD1, CHD2, CHD3, CHD4, CHD6, CHD8, CHD9, CHMP4B, CHORDC1, CIRSR, CLEC2B, CLIC3, CLINT1, CLIP1, CLK1, CLSTN1, CMC1, CMIP, CMPK1, CNOT1, CNOT2, CNOT4, CNOT6L, CNTRL, COMMD6, CORO1A, COX4I1, COX7A2L, COX7C, CPEB4, CREBBP, CREBRF, CREBZF, CRIP1, CSGALNACT2, CSNK1A1, CSNK1G2, CSNK1G3, CST3, CST7, CTBP1, CTCF, CTDSPL2, CTNNB1, CTSC, CUL3, CUL5, CUTA, CWC15, CWC25, CWF19L2, CX3CR1, CYBA, CYFIP2, CYLD, CYRIB, CYTH1, DAZAP2, DBF4, DCP2, DDHD1, DDIT3, DDX17, DDX21, DDX24, DDX27, DDX3Y, DDX46, DDX5, DDX52, DDX6, DDX60, DDX60L, DEK, DGKD, DGKZ, DHX29, DHX36, DHX38, DHX40, DHX9, DIAPH1, DICER1, DIP2A, DLG1, DMTF1, DNAJA1, DNAJB14, DNAJB6, DNAJC1, DNAJC2, DNAJC7, DNM1L, DNMT1, DNTTIP2, DOCK11, DOCK2, DOCK8, DONSON, DPP8, DRAP1, DSTN, DTX3L, DUSP1, DUSP10, DUSP5, DYNC1H1, DYNC1I2, DYNC1LI2, DYNC2I1, DYNLL2, DYRK1A, EEF1A1, EEF1B2, EEF1D, EEF2, EFCAB14, EFHD2, EFR3A, EHD4, EIF2AK2, EIF2S3, EIF3A, EIF3D, EIF3E, EIF3F, EIF3H, EIF3J, EIF3K, EIF3L, EIF4A1, EIF4G1, EIF4G3, EIF5, EIF5A, EIF5B, ELF1, ELF2, EMB, EML4, ENY2, EP300, EPB41, EPC1, EPS15, EPSTI1, ERAP2, ERBIN, ERICH1, ESCO1, ESD, ETF1, ETS1, EWSR1, EZH2, EZR, F2R, F8A1, FAAP20, FAM111A, FAM120A, FAM133B, FAM13B, FAM204A, FAM53B, FAM53C, FAM91A1, FAU, FBL, FBXO7, FBXW4, FBXW7, FCMR, FCRL6, FGFBP2, FIP1L1, FLNA, FLT3LG, FNBP1, FNBP4, FNDC3A, FOS, FOXJ3, FRG1, FRYL, FTH1, FTL, FUBP1, FUS, FXR1, FXYD5, FYB1, FYN, GAB3, GABARAPL1, GABPB1, GABPB2, GABRE, GAK, GATAD2A, GBP1, GBP4, GBP5, GCC2, GGNBP2, GIGYF2, GLG1, GLS, GNA13, GNAI2, GNAS, GNB1, GNG2, GNL1, GNLY, GNPTAB, GOLGA2, GOLGA4, GOLGA8B, GOLGB1, GON4L, GPATCH2L, GPATCH8, GPBP1, GPCPD1, GPRIN3, GPSM3, GPX1, GPX4, GRAMD1A, GRB2, GRIPAP1, GSE1, GSK3B, GSPT1, GTF2I, GYPC, GZMB, GZMH, GZMK, GZMM, H1-10, H1-2, H1-3, H1-4, H2AC20, H3-3B, H4C3, HAUS3, HECA, HECTD1, HELZ, HELZ2, HERC1, HERC2, HERC5, HERPUD1, HERPUD2, HEXIM1, HIF1A, HIGD2A, HINT1, HIPK1, HLA-DPA1, HLA-DPB1, HLA-DRB1, HLA-DRB5, HLA-E, HMGB1, HMGB2, HMGXB4, HNRNPA0, HNRNPA1, HNRNPA2B1, HNRNPA3, HNRNPAB, HNRNPC, HNRNPD, HNRNPH1, HNRNPH3, HNRNPL, HNRNPR, HNRNPU, HNRNPUL2, HOOK3, HP1BP3, HSD17B11, HSH2D, HSP90AA1, HSP90B1, HSPA5, HSPA8, HSPB1, HUWE1, ICAM3, ICE1, IDI1, IDS, IER3IP1, IFI16, IFI27, IFI27L2, IFI35, IFI44, IFI44L, IFI6, IFIH1, IFIT2, IFIT3, IFITM1, IFITM2, IFNG, IFRD1, IGLL5, IK, IKZF1, IKZF2, IL7R, ILF3, IMPDH2, ING3, INO80D, INPP4A, IQGAP1, IQGAP2, IQSEC1, IRAG2, IREB2, IRF1, IRF2BP2, IRF3, IRF7, IRF9, ISG15, IST1, ITGA4, ITGAL, ITGB1, ITGB2, ITPR2, ITSN2, IWS1, JAK1, JAML, JARID2, JCHAIN, JMJD1C, JMY, JOSD1, JUN, JUNB, JUND, KANSL1, KAT6A, KAT6B, KCNAB2, KDM2A, KDM3A, KDM5A, KIAA1143, KIDINS220, KIF20B, KIF5B, KLF12, KLF13, KLF2, KLF6, KLF9, KLRC1, KLRD1, KMT2A, KMT2C, KMT2E, KPNA4, KPNA6, KPNB1, KRAS, KRR1, KRTCAP2, KTN1, LAG3, LAP3, LAPTM5, LARP1, LARP7, LASP1, LAX1, LBR, LCK, LCOR, LCP1, LCP2, LDHB, LDLR, LDLRAP1, LEF1, LENG8, LEPROTL1, LGALS1, LLGL2, LMAN1, LMNA, LMO4, LNPEP, LPCAT1, LPGAT1, LPIN1, LPIN2, LPP, LRRC58, LRRFIP1, LSM5, LSM8, LTB, LTN1, LUC7L3, LY6E, LYRM4, LYST, LYZ, MACF1, MAL, MAN1A2, MAN2A1, MAP1LC3B, MAP3K2, MAP4, MAP4K5, MAPK1, MAPKAPK2, MAPRE2, MARF1, MARK3, MATR3, MBNL1, MBP, MCL1, MCOLN2, MCRIP1, MCUB, MDM2, MDM4, MECP2, MED10, MED13, MED13L, MED23, MEF2D, METAP2, MFNG, MIA3, MIDN, MIER1, MIF, MINDY2, MIS18BP1, MLLT6, MOB1A, MORC3, MORF4L1, MPHOSPH8, MRPL57, MSN, MT-ATP6, MT-CYB, MT-ND4, MT-ND6, MT2A, MTDH, MTPN, MTR, MX1, MX2, MXD4, MYADM, MYBL1, MYCBP2, MYDGF, MYH9, MYO1F, MYO1G, MYO9B, MYSM1, MZT2A, N4BP1, N4BP2L2, NAA38, NACA, NASP, NBDY, NBEAL1, NBPF10, NCF1, NCOA1, NCOA7, NCOR1, NCOR2, NDFIP1, NDUFB8, NDUFS6, NECAP1, NEDD9, NELL2, NEMF, NEU1, NFAT5, NFATC2, NFATC2IP, NFATC3, NFKB1, NFKBIB, NFKBIZ, NIBAN1, NIN, NIPBL, NKG7, NKTR, NLRC5, NLRP1, NMI, NMT1, NOL8, NOM1, NOP53, NOP58, NOSIP, NPIPB5, NPM1, NR3C1, NR4A2, NRDC, NSD1, NSD3, NSMCE3, NSRP1, NUB1, NUCKS1, NUCLEOLIN, NUDT3, NUFIP2, OAS1, OAS2, OASL, ODC1, ODF2L, OFD1, OGA, OGT, OPTN, OSBPL8, OST4, OTUD4, OTULIN, OXNAD1, OXSR1, PABPC1, PAFAH1B1, PAK2, PARP14, PARP15, PARP8, PARP9, PATL2, PAXBP1, PBRM1, PCM1, PCNT, PCNX1, PCSK7, PDCD4, PDE4D, PDS5A, PDS5B, PDXDC1, PFDN5, PFN1, PHACTR4, PHC3, PHF11, PHF14, PHF20L1, PHF21A, PHF3, PHIP, PIK3IP1, PIK3R1, PIP4K2A, PKN2, PLEK, PLEKHA2, PLP2, PLSCR1, PMAIP1, PNISR, PNN, POLR1F, POLR2A, POM121, POMP, PPIG, PPM1K, PPP1R10, PPP1R12A, PPP1R15A, PPP1R15B, PPP2R5C, PPP2R5E, PPP3CA, PPP4R2, PPP4R3A, PPP4R3B, PPP6R2, PPP6R3, PPTC7, PRDM1, PRDM2, PRDM6, PRDX6, PREX1, PRF1, PRKAA1, PRKACB, PRKAR2A, PRKCB, PRKCH, PRMT2, PRMT9, PRP4K, PRPF38B, PRPF40A, PRR5L, PRRC2B, PRRC2C, PRSS23, PSIP1, PSMA2, PSMA3, PSMB9, PSMC6, PSMD14, PSMD7, PSME4, PSPC1, PTBP3, PTCD3, PTGER4, PTMS, PTP4A2, PTPN1, PTPN12, PTPN18, PTPN2, PTPN22, PTPN4, PTPN7, PTPRA, PTPRC, PTPRCAP, PTPRE, PUM1, PYHIN1, QKI, R3HDM2, RAB11FIP2, RAB27A, RAB29, RAB3GAP2, RAB5IF, RAB8B, RABEP1, RABGAP1L, RABL6, RACK1, RAD21, RAD23B, RAD50, RALBP1, RALGAPA1, RALGDS, RANBP2, RAP1B, RAP2A, RAP2B, RAPGEF1, RASA2, RASGRP1, RB1CC1, RBBP4, RBBP6, RBM25, RBM26, RBM27, RBM33, RBM39, RBM5, RBM6, RBMS1, RBMX, RC3H1, RCAN3, RECQL, REL, RESF1, REST, REV3L, RFC1, RGS1, RGS10, RGS2, RHOB, RICTOR, RIF1, RIGI, RIOK3, RLF, RNF125, RNF145, RNF149, RNF168, RNF169, RNF19A, RNF213, RNMT, RNPC3, RO60, ROCK1, RORA, RPAP2, RPGR, RPS6KA3, RRBP1, RSAD2, RSBN1L, RSF1, RSL1D1, RSRC1, RSRC2, RSRP1, RTF1, RUNX3, S100A8, S100A9, S1PR5, SAFB, SAFB2, SAMD3, SAMD9, SAMD9L, SAMHD1, SAP30BP, SAR1A, SARAF, SAT1, SBDS, SBK1, SCAF11, SCAND1, SCAPER, SCFD1, SDHC, SEC31A, SECISBP2, SELL, SELPLG, SENP5, SENP6, SERBP1, SERINC1, SERINC3, SERPINB9, SET, SETD2, SETD5, SETX, SF1, SF3B1, SF3B6, SFPQ, SFT2D2, SH2D1A, SH3GLB1, SH3KBP1, SHFL, SHOC2, SHPRH, SIK1, SKIC3, SLA, SLAMF7, SLC20A1, SLC25A36, SLC25A5, SLC25A6, SLC38A1, SLC38A2, SLC39A10, SLC4A7, SLC71A1, SLCO3A1, SLF1, SLFN12L, SLFN5, SLK, SLMAP, SLTM, SMARCA2, SMARCA5, SMARCC1, SMC1A, SMC3, SMC4, SMC5, SMCHD1, SMDT1, SMG1, SMG6, SNRNP200, SNRNP27, SNRPD2, SNRPN, SNU13, SNW1, SNX6, SON, SOS1, SP100, SP110, SP140, SPAG9, SPATA13, SPCS3, SPEN, SPG11, SPINT2, SPN, SPON2, SPTAN1, SPTY2D1, SREK1, SRGN, SRPK2, SRPRA, SRRM1, SRRM2, SRRT, SRSF10, SRSF11, SRSF4, SRSF5, SRSF7, SRSF8, SRSF9, SSB, SSBP3, SSR2, STAG1, STAG2, STAT1, STAT2, STAT3, STIM2, STK10, STK17B, STK38, STK4, STOM, SUB1, SUCO, SUGP2, SUPT5H, SUZ12, SYAP1, SYF2, SYNCRIP, SYNE1, SYNE2, SYNRG, SYPL1, SYT11, SYTL2, SYTL3, SZRD1, TACC1, TAF1, TAF7, TANK, TAOK1, TAOK3, TAPBP, TARDBP, TARS1, TASOR, TASOR2, TAX1BP1, TBL1XR1, TCERG1, TCF25, TCOF1, TENT5A, TENT5C, TERF1, TERF2IP, TES, TFDP2, TFRC, TGFB1, TGFBR3, TGOLN2, THOC1, THOC2, THRAP3, THUMPD1, TIGIT, TIMP1, TIPARP, TIPIN, TLE4, TLK2, TLN1, TM9SF3, TMA7, TMBIM4, TMEM107, TMEM14B, TMEM181, TMEM230, TMEM87A, TMF1, TMOD3, TMX4, TNF, TNFAIP3, TNFRSF1B, TNIK, TNRC6A, TNRC6B, TOP1, TOPORS, TOX4, TPM3, TPM4, TPP2, TPR, TPT1, TRA2A, TRA2B, TRABD2A, TRANK1, TRAPPC10, TRIM22, TRIM33, TRIM38, TRIM44, TRIP11, TRIP12, TSPYL2, TSTD1, TTC14, TTN, TUG1, TUT4, TUT7, TXK, TYMP, TYROBP, U2AF1, U2SURP, UBA52, UBA6, UBB, UBE2G2, UBE2H, UBE2K, UBE3A, UBN1, UBR2, UBR4, UBR5, UBXN4, UBXN7, UHMK1, UHRF2, UPF2, UQCR11, UQCRB, URI1, USF3, USP15, USP16, USP28, USP3, USP33, USP34, USP36, USP47, USP48, USP7, UTRN, UTY, UVRAG, UXT, VCL, VCPIP1, VMP1, VPS13A, VPS13C, VPS37B, VPS4B, WAC, WAPL, WBP11, WDR26, WDR43, WDR70, WDR74, WDR82, WHAMM, WIPF1, WIPF2, WNK1, WSB1, XAF1, XIAP, XPC, XPO1, XRN1, XRN2, YAF2, YBX3, YME1L1, YPEL5, YTHDC1, YTHDC2, YWHAB, YWHAE, YWHAZ, YY1, ZBP1, ZBTB1, ZBTB11, ZBTB38, ZBTB44, ZBTB7A, ZC3H11A, ZC3H13, ZC3H15, ZC3H18, ZC3HAV1, ZCCHC2, ZCCHC8, ZEB2, ZFAND5, ZFC3H1, ZFP36L1, ZFP36L2, ZFR, ZKSCAN1, ZMYND8, ZNF106, ZNF148, ZNF207, ZNF276, ZNF292, ZNF326, ZNF394, ZNF451, ZNF622, ZNF638, ZNF644, ZNF655, ZNF800, ZNF90, ZNFX1, ZNHIT6, ZRANB2, ZZEF1

Column: TEMI_A_1826361_SM3404.xlsx-B_cell-Unnamed_0
Caption: Supplemental Material  Click here for additional data file
Genes (890): ABCF1, ABHD14B, ACAP2, ACIN1, ACTB, ACTG1, ACVR2B, ADAR, ADD3, ADNP2, AFF3, AFF4, AHI1, AHNAK, AKAP13, AKAP8, AKAP9, AKIRIN1, AKT2, ALDOA, AMD1, ANAPC16, ANKRD11, ANKRD12, ANKRD36, ANKRD36C, ANP32E, ANXA11, ANXA6, AP2B1, APOL6, APRT, ARGLU1, ARHGAP25, ARHGAP45, ARHGDIB, ARID1A, ARID1B, ARID4A, ARID4B, ARID5B, ARIH2, ARL4A, ARL4C, ARPC2, ARPC5L, ARPP19, ASCC3, ASH1L, ASXL1, ATAD2, ATAD2B, ATF3, ATF4, ATF7IP, ATG12, ATM, ATP2B1, ATP5MC2, ATP5PO, ATP8A1, ATRX, ATXN7, B4GALT1, BACH1, BANF1, BANK1, BASP1, BAZ1A, BAZ1B, BAZ2A, BBX, BCL2A1, BCLAF1, BDH1, BDP1, BIN2, BIRC6, BLTP1, BMP2K, BOD1L1, BORCS5, BPTF, BRD2, BRD4, BRD7, BRD9, BRK1, BTG2, BTG3, BTN2A2, BTN3A2, C1orf162, CALM1, CALM2, CAMK1D, CAST, CAT, CCAR1, CCDC186, CCDC191, CCDC50, CCDC59, CCDC6, CCNK, CCNL1, CCNT2, CCT8, CD164, CD24, CD2AP, CD37, CD48, CD52, CD69, CD74, CD79B, CD81, CD83, CD84, CDC40, CDC5L, CDK11A, CDK12, CDK14, CDKN1A, CDS2, CDV3, CEBPZ, CEBPZOS, CELF2, CENPC, CEP290, CEP350, CFAP20, CFAP97, CFL1, CFLAR, CHD1, CHD2, CHD4, CHD6, CHD7, CHD9, CHMP1B, CHMP4B, CIB1, CIRSR, CLEC2D, CLINT1, CLIP1, CLK1, CLMB, CMPK1, CNOT1, CNOT2, CNTRL, COBLL1, COMMD6, COQ7, CORO1A, COX4I1, CPEB4, CREBBP, CREBRF, CRIP1, CSNK1A1, CSRNP1, CST3, CTBP1, CTNNB1, CTSZ, CUL3, CWC25, CWF19L2, CXCR4, CYCS, CYFIP2, CYLD, CYRIA, DAPP1, DAZAP2, DBF4, DCK, DDX17, DDX21, DDX24, DDX3X, DDX3Y, DDX5, DEK, DENND5B, DGKD, DHX36, DHX9, DNAJA1, DNAJB14, DNAJB6, DNAJC10, DNAJC7, DNTTIP2, DOCK10, DOCK2, DONSON, DPH3, DUSP10, DUSP2, DUSP4, DUSP5, DUSP8, DYNC1H1, EBF1, EEA1, EEF1A1, EEF1B2, EEF1D, EEF2, EFHD2, EGR1, EIF1, EIF1B, EIF2AK2, EIF2AK3, EIF3A, EIF3D, EIF3E, EIF3F, EIF3L, EIF4A1, EIF4G3, EIF5, EIF5A, EIF5B, ELF1, ELL2, EMB, EML4, EMP3, EP300, EPC1, EPS15, EPSTI1, ERAP2, ERBIN, ERC1, ERO1B, ESCO1, ETF1, EVI2B, EVL, EZH2, EZR, FAAP20, FAM107B, FAM133B, FAM91A1, FBXW7, FCER2, FCMR, FCN1, FCRL2, FCRL5, FLNA, FMC1-LUC7L2, FNBP1, FNBP4, FNIP1, FOSB, FOXN3, FOXO1, FOXP1, FTL, FUBP1, FUS, FUT8, FXYD5, G3BP2, GABPB1, GABRE, GCC2, GGNBP2, GLS, GNAI2, GNAS, GNB1, GNL1, GNLY, GOLGA4, GOLGB1, GON4L, GPATCH8, GPBP1, GPCPD1, GPSM3, GPX1, GRB2, GTF2H2, GYPC, H1-10, H1-2, H2AC18, H2BC12, H3-3B, H4C3, HELZ, HERC1, HERC5, HERPUD1, HES1, HEXIM1, HHEX, HINT1, HIPK1, HIPK2, HLA-DOB, HLA-DQA2, HLA-DRB5, HLA-E, HLA-F, HMGB2, HNRNPA2B1, HNRNPA3, HNRNPD, HNRNPF, HNRNPH1, HNRNPH3, HNRNPL, HNRNPU, HNRNPUL1, HOOK3, HP1BP3, HSD17B11, HSH2D, HSP90AA1, HSP90AB1, HSP90B1, HSPA5, HSPA8, HSPA9, HSPB1, HVCN1, ICE1, ICOSLG, IDI1, IDS, IER2, IER3IP1, IER5, IFI16, IFI27, IFI44, IFI44L, IFI6, IFIH1, IFIT2, IFIT3, IFITM2, IFRD1, IGLL5, IKZF5, IL16, IL32, IL4R, ILF3, ING3, INO80, INO80D, IQGAP1, IQSEC1, IRAG2, IRF1, IRF2BP2, IRF7, IRF9, ISG15, IST1, ITGA4, ITGB2, ITM2B, ITPR2, ITSN2, JAK1, JCHAIN, JMJD1C, JMY, JOSD1, JUN, JUND, KANSL1, KAT6A, KAT6B, KDM2A, KDM5A, KDM5D, KDM6B, KIF20B, KIF5B, KLF2, KLF3, KLF6, KLF9, KLHL18, KLHL24, KMT2A, KMT2C, KMT2E, KMT5B, KPNA4, KRAS, KRR1, KTN1, LAP3, LARP1, LCK, LDHB, LENG8, LGALS1, LIMD2, LMNA, LNPEP, LPP, LRRC75A, LRRFIP1, LSM8, LTA4H, LTB, LUC7L2, LUC7L3, LY6E, LY86, LYZ, MACF1, MACROD2, MAN1A2, MAN2A1, MAP1LC3B, MAP3K1, MAP3K2, MAP3K8, MAP4K4, MARCKS, MARCKSL1, MARF1, MATR3, MBD2, MBNL1, MCL1, MCRIP1, MDM4, MED13, MED13L, MEF2A, MEF2D, MIDN, MIER1, MIF, MIS18BP1, MKNK2, MNDA, MOB1A, MOB3A, MORF4L1, MORF4L2, MRPL57, MS4A1, MSI2, MT-ATP6, MT-ND6, MTDH, MTMR6, MTPN, MTSS1, MX1, MX2, MYADM, MYCBP2, MYDGF, MYO1C, MYO9B, N4BP2L2, NAA38, NAMPT, NBDY, NBEAL1, NBPF10, NCF1, NCOA3, NCOR1, NCOR2, NDUFB8, NEIL1, NEMF, NFAT5, NFKB1, NFKB2, NFKBIA, NFKBIB, NFKBID, NFKBIZ, NGLY1, NHSL2, NIN, NIPBL, NKG7, NKTR, NOP53, NOP58, NPIPB5, NR4A2, NRDC, NSD1, NSMCE1, NSMCE3, NUCKS1, NUCLEOLIN, NUDT3, NUFIP2, NUP58, OAS1, ODC1, OFD1, OGA, OPTN, OSER1, OTULIN, PABPC4, PABPN1, PAK2, PARP14, PARP15, PARP9, PAX5, PCDH9, PCM1, PCSK7, PDS5A, PDS5B, PELI1, PFDN5, PFN1, PHACTR1, PHF11, PHF3, PHIP, PIKFYVE, PJA2, PKN2, PLEK, PLEKHA2, PLEKHF2, PLEKHM2, PLEKHO1, PLPP5, PLSCR1, PMAIP1, PNISR, PNN, PNRC2, POLR1F, POLR2A, POU2F2, PPM1K, PPP1R10, PPP1R12A, PPP1R15A, PPP1R15B, PPP2R5C, PPP3CA, PPP4R3A, PPP4R3B, PRDM2, PRDM6, PRKD3, PRP4K, PRPF38B, PRPF40A, PRRC2C, PSMA2, PSMB10, PSME4, PTBP3, PTP4A1, PTP4A2, PTPN1, PTPN2, PTPRC, PTPRCAP, PUM1, PYHIN1, QKI, R3HDM2, RAB11FIP1, RAB29, RAB3GAP2, RABEP1, RABGAP1L, RACK1, RAD21, RAD50, RALGPS2, RANBP2, RAP1B, RAPGEF1, RASGEF1B, RASGRP1, RASGRP3, RB1CC1, RBBP6, RBM25, RBM26, RBM27, RBM33, RBM38, RBM39, RBM5, RBM6, RBMX, RC3H1, REL, RERE, RESF1, RFC1, RGCC, RGPD5, RGS1, RGS2, RHOB, RHOQ, RICTOR, RIF1, RIOK3, RLF, RNASE6, RNF145, RNF19A, RNF213, RNMT, ROCK1, RPGR, RSF1, RSRC1, RSRC2, RSRP1, RUBCN, RUNX3, S100A8, S100A9, S1PR4, SAFB2, SAMD4B, SAMD9, SAMD9L, SARAF, SAT1, SBDS, SCAF11, SEC61B, SECISBP2, SECISBP2L, SEL1L3, SELENOK, SELL, SENP6, SERBP1, SET, SETBP1, SETD2, SETD5, SETX, SF1, SF3B1, SF3B6, SFPQ, SFT2D2, SH3BGRL3, SH3GLB1, SHOC2, SIK1, SIN3A, SIPA1L1, SLC25A36, SLC25A6, SLC38A1, SLC38A2, SLC71A1, SLTM, SMARCA5, SMARCC1, SMARCD1, SMC3, SMC4, SMC5, SMC6, SMCHD1, SMG1, SNRNP200, SNRPD2, SNRPN, SNU13, SNW1, SNX29, SON, SOX4, SOX5, SP100, SP110, SP140, SPAG9, SPEN, SPOPL, SPTBN1, SQSTM1, SREK1, SRGN, SRPRA, SRRM1, SRRM2, SRSF10, SRSF11, SRSF5, SRSF8, SSB, SSR2, ST6GAL1, STAG1, STAG2, STAT1, STAT3, STIM2, STK17B, STK4, SUB1, SUCO, SULF2, SUPT5H, SUZ12, SYK, SYNCRIP, SYNE2, SYPL1, TACC1, TAF7, TAGLN2, TAOK1, TAOK3, TASOR2, TBC1D10C, TBC1D5, TBL1XR1, TCERG1, TCF25, TCF3, TCF4, TCL1A, TCOF1, TENT5A, TES, TET2, TFEC, TGOLN2, THOC2, TIPIN, TLE4, TLN1, TM9SF3, TMBIM4, TMED5, TMEM107, TMEM131, TMEM87A, TMF1, TNFAIP3, TNFRSF13B, TNFRSF13C, TNIP2, TNRC6A, TNRC6B, TOP1, TOPBP1, TPM3, TPR, TRA2A, TRA2B, TRAF3IP3, TRAK1, TRAPPC10, TRIM22, TRIM38, TRIM44, TRIP12, TSC22D3, TSPAN13, TSPYL2, TTC3, TTN, TUBB, TUBB6, TUG1, TUT4, TUT7, TYMP, TYROBP, U2AF1, U2SURP, UBALD2, UBC, UBE2G2, UBE2H, UBE2J1, UBE2K, UBN1, UBR4, UBR5, UBXN4, UGCG, UHMK1, UHRF2, UPF2, UQCR11, UQCRB, USF3, USP15, USP16, USP18, USP3, USP34, USP36, USP47, USP48, USP7, UTRN, UTY, UVRAG, VIM, VOPP1, VPS13C, VPS4B, WAC, WAPL, WARS1, WASF2, WBP11, WDR43, WDR48, WDR74, WHAMM, WIPF2, WNK1, WSB1, XAF1, XRN1, YBX3, YME1L1, YPEL5, YTHDC1, YWHAE, YWHAH, YWHAZ, ZBTB1, ZBTB10, ZBTB21, ZBTB43, ZBTB7A, ZC3H11A, ZC3H13, ZC3H15, ZCCHC2, ZEB2, ZFAND5, ZFC3H1, ZFP36L1, ZFP36L2, ZFP91, ZFY, ZMAT1, ZMYND8, ZNF106, ZNF207, ZNF292, ZNF326, ZNF331, ZNF37A, ZNF394, ZNF451, ZNF638, ZNF644, ZNF791, ZNF800, ZNFX1, ZRANB2
